Paper: PMC4595011 (part 3 of 4)
Gene lists read by software from the paper's tables and supplementary files (Rummagene). Names were converted to human gene symbols, whatever the organism studied; row order is not kept.

Column: pgen.1005555.s003.xlsx-MITF_DOWN-regulated-Ensembl_gene_id
Genes (586): PLSCR1, PKLR, TGFBR3, GYG2, SEMA3A, ST8SIA4, SP110, CFAP61, HMMR, RNF122, AQP11, SLC11A2, ABCC5, AQP2, SLC19A2, TSPAN15, OR7C1, RAB3C, PRDM9, CYFIP2, IGSF8, SLC38A7, CHGA, KLK4, GLI1, OTUB2, PAEP, ASB9, MYO5B, KCNJ13, C4orf54, UPP1, ATP6V0D2, IL33, DPYSL3, SULF2, PFKFB4, PKD1L1, ANGPTL2, IFIT2, PLEKHG4B, DISC1, TLN2, GUCY1A2, CTHRC1, ALDH1B1, ACVR1C, PENK, KIF21A, HSD17B6, HELB, MFAP2, MAL, ANK2, SNCB, CST2, DIPK1A, HKDC1, AMZ1, PROM1, ARHGAP28, FSTL1, BNC2, DENND2D, TG, PEAK1, LRRC8B, LAMC3, RAB11FIP4, FRMD4B, KDM1B, CGNL1, SAPCD2, RGS1, DKK2, KIF15, NCCRP1, ADAMTS2, SHROOM3, PCBP4, CDH23, CXCL1, CLSPN, TENM2, PIK3AP1, EEIG1, GCNT3, CCR10, NRROS, ENPP1, PRKCE, ZNF703, PMP2, PPEF1, GLIPR2, ADD2, CHAC1, NAT2, SLC24A5, PIK3IP1, GRK3, PER3, MAST1, OPRD1, CPA2, EML4, SLC24A4, KRT79, GIMAP5, EGR2, CKAP2L, DAAM1, CUBN, MME, SPACA3, VAV3, LPAR6, FAS, WARS1, RGS12, SEMA7A, GGT1, GLMP, SELPLG, KIF21B, CNTNAP1, PURB, IL11RA, MTHFR, TMC8, PNPLA3, IFIT3, CBR3, PNLIPRP3, AURKB, CDHR5, ST8SIA1, PHTF2, ITGBL1, PRODH, SAMD9L, ITGAX, ADM5, NABP1, CDK15, CD163, TDRD3, DISP2, STRADB, DCT, SH2B3, PPP1R14C, TAGAP, RAB27A, TEX30, SEC14L5, C16orf95, NCALD, PC, B3GLCT, IFI16, DHX58, PCSK9, SIRPA, SCML1, CIT, MFAP5, MID1, BTN3A1, DHRS2, FGD6, MBP, ZC3H11B, CACNA1D, FES, ARG2, SP140, MBL2, FYB1, CLCN5, CDH1, SGSM2, MYLK, USP18, RASSF3, ADHFE1, SERPINA1, AQP6, GHR, ANKUB1, RASGRF1, HECW2, FCGR2B, ANLN, DEPDC1B, TNFSF4, OR2C3, LRRN4CL, ARHGEF39, ACTN2, PSAT1, TTYH2, COL6A3, CAMKK1, RTN4R, JPH4, MYH10, CCND1, SOSTDC1, HPGD, MUC5B, TRERF1, NPL, SERPINA5, STOM, TSPAN1, ATP10A, TSBP1, RNF213, PGBD5, SH3TC1, CDC42EP3, NYAP1, TTPA, COL25A1, SLAMF9, STK32A, CHRNA1, CARMIL3, CACNA1E, EFCC1, GNPDA1, XG, RCAN2, HSPA12A, BUB1, SOX2, SLC7A7, KCNK5, NAT8, GPR146, RAB38, OR7D2, CHRNA3, METTL9, IGFBPL1, CKMT2, CDH15, STAT1, TRIM22, SLC25A48, MS4A7, ENTHD1, GDPD5, APOLD1, AVL9, SGCA, HPS4, PARM1, C21orf91, PREX1, ITGA7, CENPI, NYNRIN, TEX15, ENO2, RIPK4, LDB3, HBB, LHFPL3, ARHGAP31, ADAM11, ASAH1, CA8, UGCG, PKD1L2, CTSK, C11orf96, FAT2, SPP1, GPR65, DDX60L, CD274, VSNL1, RAB6B, ERC2, SCUBE3, TFF3, TNFSF15, ADCY1, CNTNAP3B, C5orf22, ALK, ALDH1A1, ZFYVE16, SLC2A3, RASGRP3, PLEKHA7, GPC6, FSTL4, CENPF, WSCD1, NUP210, DDX60, AIM2, SCD, ISG15, STARD5, EVI2A, APOBEC2, SLC1A1, TMEM59L, TUBB8B, DAPK1, NRG3, SULT1C2, SLC35D1, FAM174B, FLACC1, IQGAP3, CDK5R1, ZDHHC7, MMP9, ELSPBP1, SNAP25, MDGA1, DMXL2, CHST11, ARPP21, EVI2B, TSPAN10, TENT5C, FYCO1, LRRC4, KPNB1, RASL11B, TMCC3, SLC30A10, TGM2, ITGB3, SIPA1L2, ANKRD34B, SESN3, EPHX1, NAP1L5, TM7SF2, HES2, UBAP1L, PLCE1, DNASE2B, RORB, CDC25A, HYOU1, IGFBP2, MCTP1, ACER2, ANOS1, TRAK2, MKI67, KRT23, ANKRD46, SPTBN5, RND3, HSPA4L, FBXO10, CMKLR2, RHEBL1, PPP1R14A, CPXM1, GRB14, PLCL1, TTC39A, CYP2S1, CDCA2, EPHA2, PLK3, ASRGL1, STT3B, DCUN1D3, STARD8, LIN7A, GEM, ARID3B, DCSTAMP, RANBP10, KIRREL2, C1S, SLAMF1, SEMA5A, CTSV, MLEC, SLC5A4, SLC18B1, GZMB, TNFAIP6, IFI44, RPS6KA2, USP51, SEMA6D, IL16, GPR85, OAS2, ZDHHC11, MINDY2, CTH, SLC17A7, COL17A1, TSPO2, AKAP12, SACK1D, HEY1, TRPM6, AMDHD2, KCNN2, HES1, SREBF2, MEI1, FCGR2A, CDH8, SSX5, MCOLN1, KIAA0319, HERC5, IL12A, LCP2, FBLN2, ZNF366, ZNF106, PDIA4, RRM2, CXCL2, MARCHF3, SPAG5, MX2, SCARB1, SLC37A3, MORC1, FAM151B, SLC16A10, IL1RAP, FNIP2, PARP10, PAG1, POLQ, IGF2R, LAMA1, TKTL1, ABCA12, TDRD7, SAMD9, TXNDC12, NRP2, GALNT3, SLC22A31, OAS3, SNTG1, SPTA1, GRPR, MLANA, SYNPO2, BIRC7, SLC4A10, GPR19, KLHL41, RBM20, GRAP2, CEACAM1, MMP8, IGSF11, NEMP1, CPLX1, AS3MT, KIF4A, SELL, TRIM5, CDH5, ABCE1, SVIP, PPFIBP2, SLC7A2, CDK2, CD4, ESRP1, OBSCN, ITK, EPSTI1, BCL2A1, SLC4A4, PIK3R3, IP6K3, CYTL1, HTR3B, PMAIP1, NSG1, ANXA13, TPPP, PARP9, TRIM14, KNL1, CALCR, ACSL5, CILP2, SSX1, IGF2BP3, MNMIP1, SLC16A7, ARSI, SCN8A, CSMD1, ENDOU, GDF15, TRPM1, NINJ2, ZPLD1, PYHIN1, HTR2B, CNTNAP3, SH3BGRL2, TTC39B, DYNLT4, IQGAP2, NCKAP5, TMEM204, TLR4, EPHA5, SLC19A3, LY96, CLN6, BTK, RPS6KA5, CASQ2, GBA1, TUBB4A, PRKCB, ST6GALNAC3, UNC5CL, PAPLN, HELZ2, LMTK1, RTTN, C1orf54, TMEM176B, ZDHHC11B, PMEL, SIRPB1, OAS1, ACP3, APOE, CXCL10, KCNAB1, RIGI, BCAN, C3orf85, TMEM130, HOGA1, IFIT1, HES6, SLC17A6, TMA7B, ABCB5, IRF7, PTBP3, KIAA1210, CLU, MTUS1, PLXNC1, MET, MCAM, MYRIP, EMID1, P2RY1, PLTP, PDE3B, BBS5, TDRD15, GADL1, ARHGDIB, MX1, FXYD6, SLC45A2, HJURP, ZFYVE26, SCN4B, GJB1, ALDH1L2, PLA1A

Column: pgen.1005555.s003.xlsx-MITF_DOWN-regulated-Gene_name
Genes (585): GPR146, CILP2, IFIT1, GPR19, PER3, LIN7A, SLC30A10, PIK3AP1, CYTL1, PLXNC1, PFKFB4, CASQ2, CDK2, IGSF8, IFIT2, SPP1, OTUB2, SLC2A3, PEAK1, HJURP, DEPDC1B, SLC45A2, TRIM5, PNLIPRP3, POLQ, B3GLCT, ARG2, ACP3, HBB, TKTL1, CNTNAP1, ZDHHC11B, RASGRP3, AKAP12, GGT1, SERPINA1, METTL9, FAM151B, KCNN2, MS4A7, HSPA12A, SLC5A4, MYLK, SVIP, TEX15, ABCE1, PCBP4, HECW2, CNTNAP3, PDE3B, UPP1, CDHR5, ACVR1C, SAMD9, SNCB, RBM20, GLI1, SOSTDC1, CUBN, CHGA, CDH8, ARHGAP28, ATP6V0D2, ZNF106, TUBB4A, KCNK5, CHRNA1, OR7C1, SLC16A10, SLC18B1, ATP10A, KPNB1, ITGB3, PNPLA3, ARHGAP31, RORB, TEX30, GADL1, ACTN2, CLN6, SLC7A7, ENDOU, TMEM176B, SELPLG, RNF213, CLSPN, CDK15, FCGR2A, GDF15, DCUN1D3, PHTF2, HPGD, CD274, CHRNA3, TLR4, ARID3B, ZC3H11B, TTC39B, TENT5C, MKI67, PLA1A, COL6A3, SIRPA, AVL9, TLN2, TNFSF15, IRF7, KIAA1210, NAT2, STRADB, SCN8A, BCAN, OR7D2, ELSPBP1, DDX60, ADAMTS2, RND3, NRROS, PSAT1, LRRC4, OAS1, CDK5R1, CBR3, GUCY1A2, STT3B, IGFBPL1, KLHL41, HKDC1, ASAH1, TGM2, IGF2BP3, ZDHHC7, MBP, PLCE1, GZMB, TTYH2, GPR85, LAMA1, DISC1, SP140, CYFIP2, CFAP61, KIF21A, SEMA6D, MLANA, EMID1, AIM2, HEY1, SIPA1L2, RIGI, GBA1, SPAG5, FAS, TDRD7, EPSTI1, C1orf54, CGNL1, RDM1, CALCR, CIT, GRB14, BNC2, CACNA1E, ADD2, CCR10, DHRS2, MNMIP1, CDCA2, ST8SIA1, TG, MCOLN1, PPEF1, SH3TC1, ST6GALNAC3, UGCG, SPACA3, NPL, SCML1, SLC35D1, IFI44, SEMA5A, NCOR2, SLC24A5, DDX60L, SPTA1, NOX5, DHX58, ITK, CLU, LRRC8B, CDH15, ANKRD34B, ALDH1L2, TRPM1, MYH10, NYAP1, PLEKHA7, MTUS1, KIF4A, PTBP3, RNF122, CXCL10, CPLX1, PMP2, VAV3, MUC5B, ABCB5, IGSF11, SPTBN5, GDPD5, NYNRIN, TSPO2, MYO5B, MID1, SULT1C2, JPH4, SLAMF1, KCNAB1, SLC7A2, PENK, AS3MT, PPFIBP2, FAT2, NAT8, NRG3, RGS1, OPRD1, CLCN5, APOE, PRODH, MBL2, MET, CACNA1D, MAST1, SGCA, RTN4R, HSPA4L, EPHA5, MAL, TM7SF2, DNASE2B, MFAP5, ZPLD1, MDGA1, STK32A, XKR5, PARM1, SLC16A7, MME, SYNPO2, PYHIN1, DAPK1, GALNT3, LRRN4CL, ACSL5, LAMC3, MLEC, OAS2, FSTL4, ITGBL1, IL11RA, EEIG1, ADM5, ITGA7, SLC17A6, CKMT2, EPHX1, TENM2, AMDHD2, ESRP1, CST2, PKLR, ADAM11, SCN4B, C21orf91, SLAMF9, RASGRF1, RASL11B, SEMA7A, STOM, CA8, IFIT3, SULF2, ANKUB1, KDM1B, CHST11, HSD17B6, SCARB1, APOBEC2, C16orf95, SELL, GPC6, CTSV, BTN3A1, MX2, SIRPB1, ALK, SLC19A2, TSBP1, RAB6B, RGS12, DYNLT4, CARMIL3, CPA2, IL33, CSMD1, FAM174B, ASRGL1, SLC17A7, GRIN2B, DMXL2, SNTG1, GPR65, MYRIP, PKD1L2, HOGA1, PURB, ARHGEF39, CNTNAP3B, TNFSF4, MORC1, DCT, HELB, CTHRC1, WARS1, MMP8, BBS5, CCND1, PAPLN, ALDH1B1, SREBF2, COL25A1, CAMKK1, CDH5, SAMD9L, RASSF3, HPS4, SACK1D, EFCC1, DIPK1A, RANBP10, PCSK9, SERPINA5, SLC38A7, NAP1L5, CDC42EP3, SEC14L5, TRAK2, HERC5, WSCD1, DPYSL3, IGF2R, MARCHF3, ZFYVE26, SLC4A10, C1S, SLC4A4, KIRREL2, ANLN, CKAP2L, PAG1, TRIM14, MEI1, NEMP1, HES6, USP18, ABCC5, ISG15, PARP9, TMC8, C11orf96, TSPAN10, UNC5CL, FXYD6, USP51, SH2B3, LY96, XG, SCD, MMP9, CD4, PMEL, LHFPL3, SOX2, CPXM1, TTC39A, NSG1, DAAM1, SLC1A1, PDIA4, ACER2, IFI16, MFAP2, EVI2A, AQP2, TFF3, FES, GRK3, SAPCD2, TAGAP, GLIPR2, ABCA12, PROM1, DKK2, RAB27A, AQP11, PMAIP1, ENTHD1, EGR2, PAEP, KLK4, ZNF703, SSX1, RAB3C, PKD1L1, ANXA13, NRP2, RRM2, PRDM9, PIK3R3, PREX1, FCGR2B, FYCO1, ANGPTL2, PLCL1, DENND2D, TXNDC12, IQGAP3, ENO2, PRKCB, MCTP1, OR2C3, CTSK, NCALD, ZFYVE16, ZNF366, OBSCN, PLEKHG4B, C5orf22, BIRC7, SNAP25, APOLD1, NINJ2, EPHA2, SHROOM3, BTK, SLC25A48, KRT79, TSPAN1, HES1, STARD5, TRIM22, GLMP, BCL2A1, RPS6KA5, IQGAP2, NUP210, PGBD5, ARSI, CENPF, ITGAX, IL12A, SLC19A3, ERC2, RAB11FIP4, ANOS1, SH3BGRL2, ARHGDIB, LDB3, ENPP1, GCNT3, PRKCE, PLK3, SCUBE3, EML4, ASB9, ADCY1, HTR2B, TMEM204, CHAC1, FBLN2, ANK2, HES2, TSPAN15, PLTP, IL1RAP, VSNL1, PIK3IP1, MCAM, GRAP2, CMKLR2, BUB1, SLC24A4, TTPA, RHEBL1, PC, KIAA0319, SLC37A3, HTR3B, IP6K3, ANKRD46, FLACC1, LPAR6, MINDY2, NABP1, TMEM130, ST8SIA4, AMZ1, IL16, CYP2S1, PRAG1, DCSTAMP, FRMD4B, TMCC3, FGD6, OAS3, DISP2, LCP2, GHR, CDC25A, SESN3, ALDH1A1, SGSM2, KIF21B, RAB38, PPP1R14C, TMEM59L, KCNJ13, FSTL1, TNFAIP6, RTTN, RPS6KA2, STARD8, TPPP, TDRD3, AURKB, CEACAM1, TRERF1, AQP6, FBXO10, CDH23, RIPK4, HYOU1, GRPR, LMTK1, GYG2, NCKAP5, GNPDA1, CXCL2, NCCRP1, ZDHHC11, FNIP2, KNL1, HMMR, FYB1, KIF15, RCAN2, CDH1, ARPP21, IGFBP2, CENPI, PPP1R14A, GJB1, P2RY1, SEMA3A, SSX5, CXCL1, COL17A1, EVI2B, MTHFR, CTH, SP110, ADHFE1, TRPM6, GEM, PLSCR1, GIMAP5, PARP10, SLC11A2, CD163, TGFBR3, UBAP1L, MX1, STAT1, KRT23

Column: pgen.1005555.s003.xlsx-BPTF_UP-regulated-Ensembl_gene_id
Genes (713): KCNH8, GVQW3, TEKT5, ZCWPW2, CREB3L2, RAB39A, IL17RE, VGF, ENTHD1, MARCKSL1, DYNLL2, ZNF596, MED19, ZNF460, HSD17B10, GFRA1, TIGD3, KCNK15, DYDC2, FGF11, TRAPPC2, RELL2, VSIG10L, CCT6B, BRICD5, DOK7, FBXL22, PPIP5K1, DDX25, TMEM145, NNMT, VSTM2B, OR7C1, NALF2, PPT2, SMPD3, PSTK, CDK5R2, KRTAP19-1, EXTL3, CFAP99, ZNF582, SAMD12, SEMA3B, TRAM1L1, C19orf38, FAM171A2, ZNF805, SLC6A17, LURAP1L, ANGPTL4, GJC2, RAB3C, DYRK3, ZBED3, GXYLT2, ONECUT2, TIGD1, AQP11, SYPL2, TP53INP1, C3orf70, GPRC5A, MCHR1, NR1D2, GRIP1, LRRC73, SYN1, DDA1, CDH13, MMP24OS, TLE4, HSBP1L1, PLEKHF1, SERTAD4, PCDHA4, RNF32, PLCD3, SLC1A3, ZSCAN16, KLHL35, C11orf68, CCDC102B, ANKRD52, BEX2, STUM, OR1C1, B4GALT4, SCG2, MAPRE3, MAST1, DRC5, NABP2, FBXL18, HRK, DISP3, TXNL4B, SPACDR, GCHFR, CDK19, C12orf57, PCDHB5, SCAMP5, EFNA1, ZNF836, TBCCD1, TRDN, AMY2B, FKBP14, ENOX1, ARID3A, GLIS1, DPH2, PUS3, TMEM158, TBXA2R, PRR16, RERG, CNIH3, CYP1B1, NADK2, PPP1R3D, PHF24, GFOD2, ERMAP, MPLKIP, RGS2, COL1A2, MACROD1, FBXL15, C20orf204, LUZP4, CPNE4, BICDL1, SOX5, CADM3, LGI2, PLAGL2, HOXB9, SREBF1, TOR4A, C10orf95, ZNF491, BEND5, PRRT1, NEGR1, TRIM9, CDH24, TCEA2, TMEM217, ATP8A1, ACR, MMP15, OGDHL, PTPRN, PCMTD2, OLFML2A, IGFBP5, CEBPG, STC2, TRIM16, ABHD16B, CYP1A1, OTUD1, BEND7, RBBP9, STC1, CCNG1, FADS2, DNAH7, CKMT1B, CILK1, TMEM121B, JUND, FOLR3, ZNF568, NFIX, DUSP16, TRAF3IP3, WNK3, NAA80, PLCXD3, KIF26B, SERPINB2, NF2, SCARA5, SPIN2B, RNF212B, SLC7A1, DGAT2, PCDHB14, STXBP5L, TBX3, NKX3-2, RALGPS1, CHPF, PDGFRA, BCL9, STX1A, MEX3D, DNM1, NECTIN1, NPTXR, NTM, CAMK2N2, SLC39A10, MRFAP1L2, H2BC21, CD109, KLF9, KLK4, HS3ST2, GREM1, ZNF892, FOXO1, CHRM3, ZFP3, SSBP3, SLC6A9, GAL3ST4, FBRSL1, CLMP, DSEL, PRPH2, SEPTIN4, PGD, CACNA2D2, STMN3, ATOH7, TMEM35A, EVI5L, LBH, MN1, DLX3, DNAAF3, ZNF560, PIK3R2, SPSB3, GPR158, ZNF607, RASL11A, HCN2, BMF, AJUBA, DNAH6, PIP5K1C, B3GALT4, SLC39A3, PCSK1, EFNA4, F12, NPTX1, RNF44, ZNF264, PRSS27, BRSK2, SLCO5A1, LRFN4, MIGA2, C6orf47, PIANP, CEACAM19, MGAT5B, SLC7A11, FBXL16, GDAP1L1, TMEM238, CAMK1G, OTUD7A, CHGA, GRIK2, PRR36, CHRNB2, SMCO3, LRRTM1, ADAM22, ZNF296, TMEM80, FGF7, CELSR3, SPI1, SCN3A, SLC17A5, SPACA9, HEBP2, CTXND1, RASGEF1C, SLC16A13, HUS1B, RPS6KL1, GRIN2A, SEMA3C, USF2, PLPPR4, RTBDN, DYNLRB1, PCDHB7, PPP1CB, PSD, PIAS3, ATL1, PCDHB2, HOXD9, IQCN, NPIPB11, CSRP2, TMEM178B, FOXF2, PEDS1, IRS2, MMP16, GBP2, VSTM2L, PTHLH, ZNF84, LSMEM1, CD101, GBA2, NR2F2, IRF6, RAP2A, MMP2, B3GAT1, FAM178B, ZNF883, PPIL3, MMP24, ADAMTS17, PTPRN2, H2AC25, USP21, PRR14, ZNF606, ID3, NEO1, CKMT1A, CPLX1, RDH10, SAMD5, SGF29, ZFP69B, TRIM67, ZBTB12, KCNF1, ATG4D, FAM78B, FGD1, PCDHA8, TSHR, GCSAM, NFATC2, SCN2A, CCNJ, NUDT19, SEMA5B, BSDC1, CELF4, LYPD5, ZCCHC18, TINCR, KLF4, ZNF33B, B3GNT9, TMEM47, GJD2, PIK3C2B, B3GALT6, DRD2, C11orf42, PEX39, ARL9, SCGN, MAPK8IP1, PXDNL, SLC30A6, KCNC3, STMN2, FNDC10, PLPPR2, ZNF555, IFRD2, CEL, NR4A2, BTG1, ZNF358, PROX2, CRYM, PI15, TOX, UQCC5, STEAP1, SECTM1, DIRAS1, DCAKD, TNK1, RUNDC3A, PCDHA3, TSPAN9, GFPT2, MEX3B, CDC42EP2, PITPNM2, RYBP, TCP11L2, GPR173, RPP21, PCDHA13, OVGP1, SYT15, PHF21B, ABCG1, ANG, UBXN2B, SLC22A5, GLI3, EXOC3L1, NR2F1, ZNF626, B3GNT4, MBLAC1, NUDT10, HOXA3, ZNF425, FOXD1, C17orf67, STARD6, EID2, FAM89B, CDHR2, TGFB2, DUSP8, ENDOG, KCNMA1, PCLO, ECSIT, NDST3, TBC1D17, UNC79, KREMEN2, MAMLD1, C10orf143, PKDREJ, ZNF250, DGKI, TMEM255A, KRTAP5-1, POU3F1, EPS8L2, CPOX, N4BP2L1, RHOB, TBX4, ADAT3, TMEM242, RTL8A, ULK1, EID2B, ANXA2R, ACSS1, MGST1, NT5M, PIERCE2, RNF125, SPMAP2L, ACTL6B, SCG3, MISP3, FGFBP3, FURIN, CHML, PAX5, LARP1, MAP1A, H4C8, FBLL1, HOXB8, SLC2A9, CNOT12, IRGQ, PCDH10, CACFD1, XNDC1N, POU4F1, GRK4, BASP1, PLAG1, TMEM229B, PTGER3, ZNF616, DCUN1D2, ABCA10, ZFP37, FZD4, KLHDC3, SLC5A2, MANEAL, RAB30, SESN3, ZNF583, TSSK6, RNF39, RAB27B, SLC49A3, EFNB2, TSPAN32, CHGB, ZNF823, SNAP25, SAMD10, WFIKKN1, SLC25A34, TCERG1L, HSPB3, NR1D1, SPINT1, ZNF502, CNTFR, NTNG2, PLPP6, PDGFRL, ABCA3, MEX3A, ANKRD13A, SAMD11, KCNIP3, TLCD1, NUTM2D, DNER, NEFM, ZNF543, ZNF585A, DAP, KAZALD1, VN1R1, CISH, SDCBP2, TAS1R3, CASS4, PPARGC1A, SETBP1, P2RX5, DISP2, TSC22D3, PPFIA3, C11orf71, FZD8, NKAIN1, DBNDD1, ZNF140, ECE2, SOX4, KBTBD7, TMPPE, NTNG1, SARM1, RNF144A, CADPS, FOXL1, TPD52L1, RPIA, AR, KLF11, PAPPA, TPBGL, RTN2, ABCA1, TRIB2, ZNF580, NELFA, BSN, TIGD7, RAB33B, MAPK8IP2, HIC1, HYAL3, MADCAM1, VASH2, FBXL8, PRSS36, XKR7, SSBP2, ERBB3, AP3B2, RNF227, PLB1, UNC13A, CDH11, ZDHHC14, S1PR2, GAN, SHISA7, TOB2, WDR88, MARCHF4, COL12A1, SCN3B, FOXL2, NOTCH4, IRS4, TMEM151A, TMEM198, MGAM2, LRATD2, SDHAF1, DPM3, ATF3, BEND6, ALG9, PPP1CC, VHL, NUPR1, RUNX2, CCDC85B, STK32C, RABL3, MESP2, ZNF423, ASAH2B, HCLS1, ZNF300, CIB2, SNX15, ZNF571, EIF2AK3, BEAN1, ZNF540, ADCY8, SSC5D, IRX6, BBC3, VWCE, S1PR1, EEF1AKMT3, WNT6, VEZF1, ZNF599, ZNF345, ZNF880, PSPN, SOX12, SLC5A3, SOX9, CBX5, ANKRD13B, USP42, CSKMT, GNRH1, PHETA1, SYT3, DENND1A, BMP2, SYP, CPA4, DCST2, KRABD2, PZP, TMEM65, SIX6, WWOX, JUP, ZNF709, ENTPD7, TRIM47, DTX3, CMTM3, TBC1D13, ANXA9, SYT7, FLRT1, FNDC11, IQSEC3, ZKSCAN7, INA, FSCN1, GLTPD2, NKIRAS2, ONECUT1, GSDMB, BEX1, NMNAT2, SLC13A3, HS3ST3B1, DYRK1B, CITED2, COL5A3, LANCL3, GLIS2, C17orf114, ZNF501, ASPHD1, SYT5, AMH, CREB5, SMIM10L2B, UFSP1, CBX6, SUFU, JUN, TMED4, ZNF772, MARVELD2, ZNF260, TNFRSF12A, TMEM91, FOXC2, CASKIN2, IGFN1, HOXD12, ENHO, ZNF572, B3GALNT2, TNC, GABRB3

Column: pgen.1005555.s003.xlsx-BPTF_UP-regulated-Gene_name
Genes (711): TBC1D17, VASH2, ZNF585A, GPR173, ANXA9, PLCXD3, RNF44, ATP8A1, LRRTM1, PRSS27, RELL2, SCAMP5, NR1D1, BRSK2, HCLS1, PCDHB5, DYRK3, BASP1, FAM78B, ENDOG, MADCAM1, DNM1, B3GALT6, SYPL2, ULK1, CHPF, PPARGC1A, SDCBP2, NALF2, CHRM3, ERMAP, RAB30, SNAP25, ANG, HOXD12, ABCG1, ZNF880, ZNF501, PDGFRA, TMEM178B, FADS2, MAPRE3, NKX3-2, SCG3, OGDHL, JUP, XKR7, C10orf95, TMEM151A, AMY2B, RPP21, TNK1, GLI3, PLCD3, MGAT5B, FGFBP3, AJUBA, PCSK1, KRTAP5-1, PRPH2, DAP, PI15, MAP1A, FGD1, NUDT10, F12, CD101, MAPK8IP1, HS3ST3B1, RNF125, CASKIN2, CDK19, RAB33B, VWCE, DNAH7, MGST1, LBH, FAM178B, USF2, BEND7, NF2, ZNF606, TBC1D13, ABHD16B, IRS2, PLPP6, CISH, RTL8A, SLC2A9, C17orf67, OTUD1, TPD52L1, ASAH2B, CRYM, PAX5, ZNF502, CLMP, PZP, SPSB3, DUSP16, LRATD2, SYN1, TRIB2, ADAT3, SREBF1, PTPRN, FOXO1, ENTHD1, IQCN, S1PR1, GJD2, ZNF805, UQCC5, PRSS36, CCL18, IGFN1, CHML, PCDHA8, SAMD12, CYP1A1, TMEM158, TBCCD1, FBXL22, CAMK2N2, VSIG10L, KRTAP19-1, CCDC102B, EID2, PCDHB2, VEZF1, H4C8, SYT3, RNF32, ANKRD13B, CELF4, BEND5, TINCR, ZNF33B, NPTXR, WDR88, TMEM65, PPIP5K1, VSTM2B, DPM3, SYP, GFOD2, PDE10A, NPBWR1, TXNL4B, IRGQ, VSTM2L, DNER, CDC42EP2, EFNA1, SAMD10, HSD17B10, ZSCAN16, COL5A3, ZNF540, RBBP9, CACFD1, SUFU, AQP11, PRR14, ECSIT, PCDHB14, BEX2, ABCA10, C20orf204, CCNG1, NDST3, MACROD1, MED19, LRRC73, TSPAN9, COL12A1, SLC5A3, NEGR1, RASGEF1C, UBXN2B, UFSP1, TMED4, ZNF836, EVI5L, PPFIA3, ZNF596, GLIS1, JUND, TRDN, DUSP8, RUNX2, GBP2, ZNF358, BTG1, KCNF1, CSRP2, FBXL18, PSTK, KLF4, DYDC2, B3GALNT2, GBA2, SLC7A1, TRIM47, IL17RE, MEX3D, ARID3A, BRICD5, HOMEZ, CELSR3, PRR16, PLB1, TSPAN32, GRIN2A, SEMA5B, SLC1A3, FAM89B, FBXL15, CDHR2, PCDHB7, ZFP69B, SLC16A13, SOX12, KLHDC3, TCEA2, GCSAM, ZNF571, TAS1R3, KCNMA1, DNAAF3, CATSPERQ, TSHR, SLCO5A1, CD109, ZCCHC18, SLC17A5, DLX3, MCHR1, NOTCH4, AR, SPMAP2L, TRAF3IP3, PEDS1, PCDHA13, ZNF616, RABL3, CACNA2D2, C11orf42, CREB3L2, TOB2, IFRD2, DGKI, CNOT12, MIGA2, NEFM, ZCWPW2, KREMEN2, RNF39, TBX3, ABCA1, CADPS, TMEM242, EPS8L2, CITED2, SECTM1, NR2F2, GRIK2, MESP2, LYPD5, CPNE4, SAMD5, USP21, DYNLL2, DGAT2, GRK4, FSCN1, PEX39, ATL1, BEX1, RGS2, SYT15, P2RX5, HOXA3, GPRC5A, CDH24, SYT5, ZBED3, NR2F1, GXYLT2, ZNF583, EXTL3, ZNF568, PPT2, SIX6, NTNG1, PHF21B, SHISA7, PSPN, ZNF460, SNX15, TBX4, OVGP1, IQSEC3, OR1C1, OLFML2A, SLC39A3, TPBGL, DENND1A, NNMT, EFNA4, FOXD1, NELFA, BEAN1, CASS4, N4BP2L1, TRAM1L1, SLC30A4-AS1, FBXL8, MARCHF4, NTNG2, ZNF264, ARL9, TMEM217, KCNK15, EIF2AK3, PIANP, BICDL1, B3GAT1, SCN3A, TRIM16, OR7C1, TLE4, B3GNT4, ZNF543, CREB5, STEAP1, ZNF296, GRIP1, HOXB8, MMP2, C3orf70, TSTD3P, RNF144A, KRABD2, NMNAT2, SCARA5, BSDC1, DYRK1B, HOXB9, TXNIP, FOXC2, COL1A2, TMEM238, KLK4, TRIM67, PCDH10, C11orf71, ATOH7, ADAMTS17, LUZP4, SPINT1, CEACAM19, RAB27B, TMEM80, SPACDR, NUPR1, BBC3, POU3F1, TP53INP1, TGFB2, SCN3B, DTX3, KCNC3, SCGN, STARD6, STMN2, ONECUT1, TIGD1, CDH13, PCDHA4, AMH, KLF11, TIGD7, FOXL1, HCN2, EFNB2, H2AC15, ZNF580, ZKSCAN7, PITPNM2, FLRT1, UNC79, ABCA3, IRS4, SCG2, PLEKHF1, IRF6, EID2B, NFIX, PTGER3, RAB3C, CPLX1, ZNF300, ZNF823, PPP1R3D, RDH10, NUDT19, PROX2, HYAL3, SEMA3B, DOK7, PSD, USP42, ZNF229, CDK5R2, IGFBP5, ERBB3, C11orf68, TCERG1L, GABRB3, DIRAS1, TMPPE, ANKRD52, NUTM2D, RHOB, ACTL10, STC1, RYBP, CSKMT, DSEL, CHGA, PUS3, OTUD7A, FBLL1, LRFN4, RPIA, LANCL3, GJC2, SETBP1, NPTX1, MAMLD1, ASPHD1, ACTL6B, ACSS1, ZNF599, FOXL2, JUN, BCL9, ECE2, ZNF425, SMPD3, SOX5, TIGD3, KBTBD7, ATG4D, SOX9, RUNDC3A, ZFP3, PAPPA, TRAPPC2, PPIL3, SYT7, SMCO3, ZNF582, DCAKD, EXOC3L1, ZBTB12, STX1A, FBRSL1, SEMA3C, ENTPD7, ZNF140, CYP1B1, CCDC85B, FZD4, GCHFR, CEL, GAL3ST4, ID3, ALG9, HUS1B, GFRA1, MEX3B, SLC5A2, CBX6, CIB2, CNTFR, TBXA2R, PLPPR2, NTM, SERPINB2, TCP11L2, LENG9, DNAH6, MEX3A, VHL, HRK, ENHO, GLTPD2, B4GALT4, MAPK8IP2, DDX25, GJC1, VN1R1, TOR4A, PCMTD2, KAZALD1, LURAP1L, ZNF8, PXDNL, SLC25A34, FURIN, VGF, ONECUT2, NFATC2, DYNLRB1, BEND6, NADK2, SDHAF1, TMEM47, ZNF250, HIC1, RAP2A, TMEM198, TMEM145, FOXF2, WFIKKN1, H3C10, TMEM121B, LSMEM1, ZNF709, POU4F1, HSPB3, DRC5, AP3B2, FGF11, STC2, C12orf57, SLC39A10, CKMT1B, BMP2, MAST1, WNK3, DPH2, PCLO, PLAG1, PPP1CB, GREM1, ADCY8, HSBP1L1, DCST2, LARP1, DBNDD1, SLC49A3, NT5M, ATF3, PTHLH, RNF212B, KLF9, TOX, ZNF423, RTN2, HOXD9, CCT6B, ZNF607, PIP5K1C, TSSK6, PPP1CC, NR4A2, MMP16, UNC13A, STUM, B3GALT4, PIK3C2B, MARVELD2, SEPTIN4, SOX4, KRTAP7-1, DISP3, ENOX1, MMP24, BSN, GNRH1, MN1, WWOX, TSC22D3, FNDC11, GFPT2, ANGPTL4, SAMD11, KCNIP3, ZNF560, SSC5D, FOLR3, CHGB, PTPRN2, DCUN1D2, NR1D2, MARCKSL1, SSBP2, TNFRSF12A, NEO1, SLC13A3, PDGFRL, NKIRAS2, NABP2, MANEAL, TNC, CADM3, SPIN2B, SPI1, STXBP5L, RALGPS1, ADAM22, CPOX, RPS6KL1, CBX5, SSBP3, ZNF772, GDAP1L1, CPA4, S1PR2, KIF26B, RERG, ZNF345, RASL11A, ZNF883, SESN3, KLHL35, CAMK1G, DDA1, PLAGL2, TMEM35A, SGF29, SPACA9, SLC22A5, SLC6A17, KCNH8, ZNF491, TMEM255A, B3GNT9, PRRT1, ZDHHC14, CMTM3, ANXA2R, C6orf47, C19orf38, FNDC10, MBLAC1, HS3ST2, WNT6, MLLT1, H2BC21, PGD, CILK1, FKBP14, SLC6A9, GSDMB, DISP2, EEF1AKMT3, SCN2A, ANKRD13A, PHETA1, ZNF260, BMF, TMEM91, H2AC25, TMEM229B, ZNF572, MMP15, SLC30A6, NKAIN1, INA, STMN3, PCDHA3, NECTIN1, CCDC177, TRIM9, GLIS2, SARM1, LGI2, RAB39A, ZFP37, CDH11, MPLKIP, CKMT1A, PIAS3, GPR158, PKDREJ, ZNF84, TEKT5, HEBP2, IRX6, TLCD1, SERTAD4, RTBDN, FGF7, PIK3R2, STK32C, FZD8, CCNJ, ZNF555, ACR, DRD2, CNIH3, SLC7A11, CHRNB2, FBXL16, CEBPG, ZNF626, FAM171A2

Column: pgen.1005555.s003.xlsx-BPTF_DOWN-regulated-Ensembl_gene_id
Genes (1110): POLQ, SLFN11, SNX5, RUMY4, IGF2R, IDO1, CHD1L, EVI2A, WDR76, SH3BGR, KIAA1210, USP1, GOLGA4, SLC25A30, XPA, NRGN, EEA1, TMT1B, CROCC, CTH, COX17, PKD1L2, ENTPD8, NINJ2, MAL, KIF14, CTSV, SNCB, FUT4, TMEM38B, PIK3CA, UGT3A2, MCM6, ARSJ, ATP7A, BICC1, TUB, NUCB2, CHEK1, KIFC1, TMEM59L, ACTN2, SGO1, SUSD1, DNAI3, ZFC3H1, TNFRSF11A, ASPM, SPC24, FGF2, CYGB, DKK2, ATP12A, GGT1, THSD7A, TOP2A, SPAG8, ITGA2B, PTPN7, COL17A1, C5, AKAP12, NACAD, KIFAP3, TENT5C, SPRY4, TIE1, EFEMP2, SNX22, XRCC2, MCM5, TBC1D14, HMGN5, TGFBRAP1, KIF26A, TYR, MCM4, CTHRC1, ATP11B, PKMYT1, TGOLN2, CALCR, SFRP1, CIT, RIMKLB, RTCA, VWF, SLC25A16, MKI67, RIGI, MICAL1, SNAI1, NCAPG2, RABL6, KIF4A, EGR3, CHSY3, KIAA0319, SHCBP1, SELPLG, ADSS1, GYG2, PUM3, TMEM221, ADD2, SCARA3, CXCL8, MND1, ASAH1, HTRA3, PCSK1N, MBL2, CA8, CUBN, AMZ1, TLCD4, EPHA2, NCKAP1L, GALC, SLC15A3, SPC25, TNFRSF10B, IL1R1, RDH12, ADD3, ADAMTS5, HES1, FAM184A, C2CD4C, UCN2, RBBP8, HROB, TEDC2, CCDC171, PLA2G12A, RTL5, BIRC5, IGSF10, GALNT3, MYBL1, STARD8, EVI2B, CENPA, CHRNA3, GTSE1, CYFIP2, SPTY2D1, CHST11, CTNNBIP1, PRR11, SVIP, NDC80, DCPH1, GLIPR2, ALS2CL, NUCLEOLIN, CNTNAP3, SHTN1, SERPINE2, SMOC1, TRAIP, DCT, FGL2, OAS2, PRR29, ETV5, APOLD1, ACSL5, SSUH2, FMNL1, GRAMD1C, DENND2D, ANKUB1, PIK3AP1, POLE2, ZCCHC9, HMCN1, DBF4B, PLK4, CHAF1B, RBBP5, COL9A2, AQP3, HOOK3, NEMP1, EFCAB14, BMS1, LRRIQ3, OLFML3, FOXM1, TONSL, PPP1R14C, HJURP, IL33, ZC3H13, CHRNA1, CKAP2L, MAT1A, SLC4A4, ZNF695, CEP295, STIL, BEST1, IGLON5, SERF1B, RFK, NAP1L1, C21orf91, PFKFB4, USP46, ATP23, PRC1, IFI44, REEP1, CRABP1, ECT2, PAIP2, AGA, STARD3NL, ADGRB2, MTFR2, RAC2, DMC1, EMID1, FES, SCAPER, CEP97, KCNQ4, CFAP300, CST2, HPS5, ACVR1C, CEACAM1, ATG3, FMN1, BAZ1B, PLK3, KIF20B, BUB1, SMPDL3B, BRIP1, SGTB, RAPGEF4, GATM, PTPRF, TDRD7, FBXO5, PIF1, SHC2, PYGL, LEPR, DDHD1, GLT6D1, CDCA7, NOTCH3, ESPL1, UBE2T, MYBL2, BCL2A1, NCK2, LRRC4, ERP29, DEK, SUPT16H, TAF7L, CKMT2, CDH23, IFIT3, BANK1, C9, CCNB2, PRKN, WDHD1, TSPO2, LGI3, PIMREG, GZMB, SETD7, AMOTL1, LUC7L3, PLOD2, BPTF, CRNKL1, CCNA2, TMEM100, TRUB1, MAP7D2, SGK3, HMGB2, CHL1, ZNF367, CDKN2C, CXCL14, HSPA6, FILIP1, CAPN3, IKZF4, ZMYND8, TPPP, PLK1, GRIN3B, GSTO1, GUCY1A2, PPP1R14A, EFNA2, GNG10, PPEF1, ESCO2, AS3MT, RGS10, CENPF, PNMA2, ENOSF1, EME1, RYR3, CSPG4, PSMA7, PCM1, CEACAM21, RFC1, DNAJC3, VWA1, LIN52, OPRD1, SHLD2, SLC41A2, ZNF107, ITGB3, CSGALNACT2, KIF22, ZWINT, RHCG, RECQL4, ISG15, ZNF90, SERPINI1, SLC46A2, SMARCA1, FANCB, E2F8, E2F2, RBM47, TNFRSF1B, ATRX, FBXO9, MMP8, TAF13, NUDCD1, HKDC1, SCUBE2, KIF6, GRB14, PREX1, STOM, CLDN14, EPDR1, TACC1, AZGP1, OTOGL, SPTLC3, ZDHHC11, KRR1, PLSCR2, AIM2, LSM1, KCNJ10, CFH, TCF19, PTCRA, NPPC, PFDN4, DUSP6, HBB, CENPM, PELP1, HAUS8, BIRC7, TGM2, GDF15, APOBEC3G, KLHDC7A, MELK, ERCC6L, SRGN, TTC39A, DYNC1I1, MYO10, NOS1AP, NRP2, ZNF366, ELSPBP1, HSPA5, CGNL1, CDC6, SH2B3, COL4A5, IFIT2, NEIL3, RUMY2, MAG, LRRIQ1, ENPP4, ENTPD3, CDCA2, ZNF860, NT5E, UHMK1, TERT, ACP3, FAM169A, CFL2, ATAD2, BHLHE40, MYH10, TIPE3, ITGA7, NRAP, CLCN3, SLC28A3, B4GALT6, FEN1, ERI2, TRIM34, DDX55, FAM161A, RALBP1, SLC22A31, CAST, SEL1L3, CTSL, MYOZ2, RRM2, IWS1, DENND2B, APOBEC3H, KIF23, LIMS2, TMEM171, SEPTIN11, TMF1, UBE2C, HEG1, BRCA1, HPSE, SLC5A4, CDCA3, SERPINA5, CDK5RAP2, RASGEF1A, CEP63, OBSCN, DDX11, RCN1, MPZL2, EIF3A, CCND1, PDE9A, NUP62CL, CDK4, MAGT1, HOXD1, NEK1, ABLIM1, SMIM43, CIP2A, PANX1, CENPE, SNX9, KPNA5, SERPINE3, ANOS1, SEPTIN6, BARD1, ASNSD1, ARHGAP18, GRAMD1B, TRPM6, CAPS, CYP2S1, SKA1, LY96, GPR161, MCAM, PENK, KIAA0232, RNASEL, RANBP2, HAS2, ZBED6, E2F1, UBAP1L, VEZT, RNF19A, CENPK, HLA-DMB, KIF11, ANLN, NPM1, LAMC3, TKTL1, TNFAIP6, IKBIP, DDX60L, NABP1, RSAD2, LONRF1, NEMP2, MCM2, LAMA1, MANF, CASP1, SMC4, NEK2, CTSE, RHPN2, SMC2, TAGAP, KIF5B, TOM1L1, SPAG5, RASSF2, SEMA3A, TP53BP2, CDCA8, GAS7, GRPR, DKK3, N4BP2, CSMD1, CCDC9B, PALM3, GSTO2, PRRG4, RAD51, IFT57, IL12A, NEK7, FANCD2, BCL2, SEMA3E, MRGPRF, CAMK1, IGSF8, TRIP13, CHAF1A, SUZ12, QPCT, BMPR1A, DSCC1, NR5A2, PMP2, CCDC18, C3orf52, USP32, NEDD4, VNN2, WWC2, DEPDC1B, NRG3, LYSMD2, HERC5, FRS3, ELL2, MX2, TM6SF2, TMC6, FYB1, ARHGAP11A, BBS5, HEATR3, ISCA2, ANKHD1-EIF4EBP3, ERAP2, FRZB, CYSLTR2, C1S, HASPIN, DIAPH2, HOGA1, CEP55, MYO5B, GXYLT1, TEX15, UQCRB, FCGR2A, EIF5B, UBE3A, EPSTI1, CEP70, TROAP, TFPI2, PLXND1, KIF4B, RMI2, C16orf95, PSMC3IP, PLN, NYAP1, TPX2, MGAM, GBA1, DDIT4L, PARP12, SLC12A7, FAM111A, IER3, SAMD9L, PPP1R3A, C1QTNF2, PLEK2, KDM5A, NEURL1B, ILDR2, GTF3C1, GRAMD2B, SPAG4, SUCO, MYLK2, SYNJ2BP, FBXO33, PHYHIP, DHX58, ZC3H12C, GMPR, TRAK2, TMEM181, CPQ, FKBP5, ALDH1A1, CD84, KDELR1, CTLA4, MIXL1, CDC45, TRPV2, PTPRE, PRRG1, RBM20, ATF6, CTSZ, CCNE2, FAM174A, CD83, CDC25C, NRARP, A4GALT, CD2AP, F2R, BUB1B, DERL3, RIBC2, GTF3C6, ARHGEF39, WDR62, TACC3, SYTL4, CENPQ, CENPU, MXD3, CFAP36, THSD4, SPX, CENPI, NR4A3, DEFB126, TICRR, OAS3, TEC, LAMB3, UNC5CL, CHUK, NOTUM, APOBEC3D, MOSPD2, IFI35, FARP2, OSBPL8, CENPH, MAN1A1, ACLY, ITPRID2, PURG, THY1, RAD51AP1, LRRCC1, CAPN11, LAMA5, SPTBN5, MCM10, DISC1, STAT1, PROM1, DLK2, RTKN2, MTR, CPN1, AURKB, SWAP70, NCAPG, ZC3H11B, TK1, AIDA, RFC3, MUC5B, CPA2, KRT23, GK5, ATAD5, ITIH3, MEI1, DNAJC22, CMTM5, ITGB7, GPR65, ANKRD24, ADAM23, APOBEC2, AVPI1, OR2AT4, RAD54L, AADAT, SLTM, SMS, SPP1, TTK, MICU3, IGFBP2, DLC1, PPFIA1, BTBD8, TNFSF4, SEMA7A, NCAPD2, ENDOU, ZCRB1, PBK, GALNT14, GREM2, GRAP, MMP11, PKD1L1, CNTRL, SERPINA1, ZFYVE9, SPTA1, ZDHHC11B, CEP290, OPLAH, CAMKK1, TIMELESS, LMOD1, KCNN1, MAP1B, SAPCD2, USP12, PRKCH, CLSPN, PLAC1, MEIOSIN, CASP10, CIAO2A, MTUS1, CALHM5, ERC2, HTR3B, CDKN3, VAV3, TIMP3, SAMHD1, NME1-NME2, TNS1, COCH, HMMR, GIMAP5, FANCI, SOX2, GBP1, MGLL, SGO2, ZNF680, HEXB, CLU, XG, PHLDA2, NCAM1, TLCD5, NCAPH, PROS1, FKBP3, KRT79, POC1A, PARP9, ZGRF1, UBN1, CPB2, EIF1AX, ATP8B1, TNFSF15, DIAPH3, TTR, PLTP, NMU, CLINT1, TYMS, ATG4C, PARM1, BDP1, ITIH5, RGS16, CCDC82, P2RX4, HSD17B6, PDIA6, STMN1, ADHFE1, CBX3, CD63, NUSAP1, HABP4, L3MBTL4, FGF5, DLGAP5, GHR, PCLAF, IQGAP3, SLC19A2, CTSS, HDHD2, FAM151B, MAD2L1, IFTAP, SHROOM3, GIGYF2, GLMP, C21orf58, HOOK1, MLANA, PDE3B, DMXL2, PGGHG, AK7, KLF15, GALNT12, LHFPL3, LRRC20, IQGAP2, EGR2, HSD17B8, LHFPL6, PSIP1, AURKA, GRAP2, RGS4, KLHL41, SGMS2, SLC25A48, SSX5, KIF21B, RPS6KA3, HYOU1, TMEM253, RASGRP3, KIF12, DEPDC1, KNTC1, TMSB15A, OSTC, SKA3, NUP210, RASGRF1, HELZ2, KIF15, CORO2A, MYH14, LMNB1, ENPP5, INCENP, AASS, MYDGF, CDK1, SLC9A7, RGCC, NOP58, SPAG1, VPS25, EXO1, MAP4K4, CALM1, U2SURP, USP18, RASSF3, ATP6V0D2, LIF, APOL1, HLA-DMA, MYADM, COX7B, DENND1B, JCAD, ERGIC2, NUCKS1, PRIM1, ZDHHC20, NIBAN1, FAM13B, FAM217A, POLR3GL, NRBF2, ZNF703, HTATSF1, CPVL, CHD4, LEO1, CFD, CDC20, CCNB1, AFAP1L2, RBPMS2, PHF19, HSP90B1, CDT1, LIPG, PALM2AKAP2, AKAP5, CDCA5, S100B, HLA-DOA, CDC25A, MSL3, CFAP61, LRRFIP1, EPN2, CDC42BPB, KLRG2, DYNLT4, KIRREL2, KAT2B, STX17, ASF1B, FANCA, PDZD4, TNFRSF13C, DOC2A, RNF152, PYROXD2, SMARCA4, DNAL1, NAP1L5, PLEKHA4, GAS2L3, RNF213, FAM111B, ETNPPL, NAP1L3, MYO1F, UACA, ELOA, ZMAT1, ARMH1, RGS11, LCTL, TRIM44, MASTL, RPH3AL, IL6R, BCAM, FER, IL11RA, NLRP11, CASP7, SACK1D, MNS1, STT3B, LRPAP1, SLAMF9, TUSC3, TMC8, SLC40A1, SCML1, AMPH, PIGK, WSB2, ABCE1, BAALC, CRELD1, GTPBP4, BLM, ESM1, FSD1, CEP350, TRIQK, NOSTRIN, GPM6B, PPP1R3C, FNDC3A, HNMT, BCAS1, TRPM1, GPC3, OLFML2B, CHRNA6, MFSD2A, DDO, IRF7, ARPP21, MS4A7, LAMC1, PHLDB1, VPS33A, USP43, LRRFIP2, MERTK, DNAH10, RRM2B, FRA10AC1, GRK3, POLE, STK10, ABCD1, CARD11, DTL, FEZ2, UMAD1, IFNAR1, NOS3, SH3TC1, TAMALIN, OIP5, ORC1, ANXA13, TSBP1, MARCHF3, SEMA4A, KIF18B, SLC25A40, SDC3, TSPAN15, SLC35F5, ERLEC1, HTR2B, BRCA2, SGCE, CPXM1, GCC2, PAEP, TYRP1, BAZ1A, TMEM130, USH2A, SSX1, PLA1A, KLHL2, DDIAS, ZNF93, MLIP, ANKRD33B, C1QL1, LAYN, PLXNC1, TOP2B, MYO3B, EIF3J, DDX3Y, MME, CPED1, LDB3, GINS2, GOLGA7, DNASE2B, AKAP6, LIMA1, EPB41L2, LRRC39, ORC6, ATP6V0A4, GINS4, ACE, BZW2, RECK, ABI3, MYO7A, COL15A1, SELL, PER3, CPAP, CLCNKB, SKA2, KIAA1549, DNTTIP2, ANP32E, SCML2, CBS, CMPK2, KNL1, NAT8, KIF20A, UNC5B, JAKMIP2, C11orf96, TM4SF18, CXCL1, HPD, FRYL, ZNF714, SH3BP5, ADCY7, CD244, HECW2, FCRLA, NUF2
